Paper: PMC12359902 (part 1 of 3)
Gene lists read by software from the paper's tables and supplementary files (Rummagene). Names were converted to human gene symbols, whatever the organism studied; row order is not kept.

Column: 40478_2025_2084_MOESM3_ESM.xlsx-SPC_soluble-Gene_symbol
Genes (1625): A1BG, AACS, AAK1, AAMP, ABCA2, ABCA8, ABCB7, ABCD2, ABCD3, ABCE1, ABCF1, ABCF2, ABHD6, ABI1, ABI2, ABL1, ABR, ACAA1, ACACA, ACAD9, ACADM, ACADS, ACAT1, ACBD3, ACBD5, ACBD7, ACLY, ACOT1, ACOT7, ACOT9, ACSF2, ACSF3, ACSL1, ACSL3, ACSL4, ACSL6, ACSM5, ACSS3, ACTA1, ACTB, ACTN1, ACTN2, ACTN4, ADAP1, ADAR, ADCY2, ADCY8, ADCY9, ADD1, ADD2, ADH1B, ADH5, ADK, AFG1L, AGAP1, AGAP2, AGAP3, AGFG1, AGK, AGL, AGPS, AGRN, AHCY, AHSA1, AIDA, AIMP1, AIMP2, AIP, AJAP1, AJM1, AKAP1, AKT1, AKT3, ALCAM, ALDH18A1, ALDH2, ALDH5A1, ALDOA, ALDOC, ALG1, ALG2, ALS2, AMER2, AMN1, AMPD2, AMPH, ANK1, ANK2, ANK3, ANLN, ANO6, ANXA1, ANXA11, ANXA2, ANXA4, ANXA5, ANXA6, ANXA7, AP1B1, AP1G1, AP1M1, AP1S1, AP2A1, AP2A2, AP2B1, AP2M1, AP2S1, AP3B2, AP3D1, AP3M2, AP3S1, AP5Z1, APBA1, APBA2, APBB1, APC, APMAP, APOA1, APOBEC3H, APOE, APOL2, APOO, AQP1, AQP4, ARAP1, ARCN1, ARF4, ARF5, ARF6, ARFGEF1, ARFGEF2, ARL1, ARL2, ARL3, ARL6, ARL6IP5, ARL8A, ARL8B, ARMC1, ARMC6, ARMC8, ARPC2, ARPC3, ARPC4, ARPC5, ASAH1, ASAP1, ASAP3, ASCC3, ASNS, ASTN1, ATAD1, ATCAY, ATG2B, ATG3, ATG4B, ATG5, ATOX1, ATP5ME, ATP5MG, ATP5PD, ATP5PO, ATP6V0A1, ATP6V0C, ATP6V1D, ATP6V1F, ATP9A, ATXN10, ATXN2, ATXN3, AVIL, AVL9, BAG2, BAG3, BAG5, BAG6, BANF1, BASP1, BCAP31, BCAR1, BCAS1, BCAS3, BCR, BDH1, BDH2, BIN1, BLVRB, BPHL, BRAF, BROX, BRSK1, BRSK2, BSN, BTAF1, BZW1, C12orf57, C1QBP, C2CD2, C6orf58, CAB39, CADM2, CADM3, CADM4, CALB2, CALM3, CALR, CALU, CAMKV, CAND1, CAND2, CAP1, CAP2, CAPG, CAPS2, CAPZB, CARM1, CASP1, CASP3, CAV1, CBR1, CBR3, CBX3, CCAR2, CCDC6, CCDC88A, CCM2, CCT6A, CD38, CD44, CD46, CD47, CD59, CD81, CD9, CDC37, CDC42, CDC42BPA, CDC42BPB, CDC42EP1, CDC42EP4, CDH11, CDK14, CDK18, CDK5, CDKL5, CDS2, CELF1, CELF2, CENPU, CENPV, CERS1, CERT1, CETN2, CHD4, CHDH, CHMP5, CHMP6, CHMP7, CHP1, CHUK, CIAO1, CIB1, CIRBP, CISD1, CKAP4, CKAP5, CLCN6, CLIC1, CLIC4, CLINT1, CLIP1, CLIP2, CLMN, CLPB, CLU, CLVS2, CMC1, CMC2, CNDP2, CNN3, CNNM2, CNOT1, CNOT9, CNP, CNPY2, CNPY3, CNTD1, CNTN1, CNTN2, COASY, COG1, COG2, COG5, COG6, COMT, COPA, COPB1, COPB2, COPE, COPG1, COPG2, COPS4, COPS5, COPS6, COPS7A, COPS8, COPZ1, COQ8A, COQ9, CORO7, COTL1, COX5A, COX5B, COX6C, COX7C, CPNE1, CPNE3, CPNE4, CPNE6, CPSF4, CPT1A, CPT2, CPTP, CRADD, CRBN, CRIP2, CRK, CRKL, CRTC1, CRYAB, CRYL1, CRYM, CSDE1, CSE1L, CSK, CSN2, CSN3, CSNK2B, CSRP1, CTBP1, CUL1, CUL2, CUL3, CUL4A, CUL5, CUTA, CYB5B, CYCS, CYLD, CYP21A2, DAAM1, DAAM2, DBNL, DCAF7, DCAKD, DCLK1, DCLK2, DCN, DCPS, DCTN1, DCTN2, DCTN3, DCTN4, DCTN5, DCXR, DDAH1, DDAH2, DDB1, DDHD2, DDR1, DDX1, DDX17, DDX3X, DDX46, DDX5, DDX6, DECR1, DFFA, DGKB, DGKG, DGKH, DGKI, DGKQ, DGKZ, DHX15, DHX29, DHX30, DHX9, DIP2A, DIP2B, DIP2C, DKC1, DKK3, DLD, DLG1, DLG2, DLG3, DLG4, DMD, DMWD, DMXL1, DMXL2, DNM1L, DNM2, DOC2A, DOCK1, DOCK3, DOCK4, DOCK7, DOCK9, DPP6, DPP8, DPY30, DRG1, DRG2, DTNA, DTX3, DUS3L, DYSF, ECH1, ECPAS, EDC4, EEF1A1, EEF1B2, EEF1D, EEF1G, EEF2, EEFSEC, EFHD1, EFHD2, EFL1, EFR3A, EFR3B, EGFR, EHBP1, EHD1, EHD2, EHD3, EHD4, EIF1, EIF1B, EIF3A, EIF3B, EIF3C, EIF3D, EIF3E, EIF3F, EIF3H, EIF3I, EIF3L, EIF3M, EIPR1, ELAVL1, ELMO1, ELMO2, ELOB, ELOC, ELP1, ELP2, EMD, ENPP6, EPB42, EPHA4, EPHB6, EPM2A, EPN1, EPPK1, EPS15, ERBIN, ERC2, ERH, ERP44, ESYT1, ESYT2, ETFA, ETFB, EVI5L, EXD2, EXOC1, EXOC2, EXOC3, EXOC4, EXOC5, EXOC6, EXOC7, EXOC8, FABP5, FABP7, FAF1, FAF2, FARP1, FAS, FBLL1, FBLN1, FBN1, FBXO2, FBXO41, FCSK, FDPS, FER, FGD4, FGF1, FHL1, FIBP, FIG4, FIS1, FKBP2, FKBP3, FKBP4, FKBP5, FKBP8, FLII, FLNA, FLNB, FLNC, FLOT1, FLOT2, FMN2, FMNL2, FMOD, FN1, FN3K, FNTA, FNTB, FRMD5, FRY, FRYL, FSCN1, FSD1, FSD1L, FUBP3, FXR1, FXR2, FYN, G3BP1, G3BP2, G6PD, GAK, GALE, GALK1, GAN, GANAB, GAS7, GBF1, GCAT, GCC2, GCDH, GCN1, GDAP1, GET4, GFAP, GID8, GIPC1, GIT1, GIT2, GLIPR2, GLRX3, GLRX5, GLTP, GLYR1, GMFB, GMPPA, GMPR, GNA11, GNA12, GNA13, GNA14, GNAI1, GNAI2, GNAI3, GNAL, GNAO1, GNAQ, GNAZ, GNB5, GNL1, GOPC, GPD1L, GPD2, GPHN, GPM6A, GPNMB, GPSM1, GPX4, GRB2, GRHPR, GRIA1, GRIA2, GRIA3, GRIA4, GRIK4, GRIK5, GRK5, GRK6, GRM3, GRM5, GRSF1, GSDME, GSK3A, GSK3B, GSPT2, GSTK1, GSTM1, GSTM2, GSTM3, GSTM5, GSTO1, GSTP1, GSTT1, GSTZ1, GSX1, GTF2I, GUF1, GYS1, H1-0, H2AC25, H2AZ2, HACD3, HACL2, HADHA, HADHB, HAGH, HARS1, HAX1, HBB, HBD, HBS1L, HCN2, HDAC6, HDHD2, HDHD5, HEBP1, HECW2, HERC1, HERC2, HERC4, HGS, HIBCH, HIGD2A, HINT1, HINT2, HINT3, HIP1, HIP1R, HK1, HMGB1, HMOX2, HNRNPC, HNRNPD, HNRNPF, HNRNPK, HNRNPL, HNRNPM, HNRNPR, HNRNPU, HOOK3, HPRT1, HSBP1, HSD17B10, HSDL2, HSPA9, HSPB1, HSPB6, HSPB8, HTR5A, HTRA1, HTRA2, HTT, HUWE1, HYOU1, ICA1, ICA1L, IDH3A, IDH3B, IDH3G, IFIT1, IFIT3, IFIT5, IFT27, IGBP1, IGSF8, IKBKB, ILF2, ILF3, ILK, IMPA1, INF2, INPP5D, INPPL1, INSR, IPO11, IPO5, IPO7, IPO9, IRAK1, IRS2, ISOC2, ITCH, ITIH5, ITM2C, ITPA, ITPK1, ITPKA, ITPKB, ITPR1, ITPR2, ITPR3, ITSN1, ITSN2, IVD, JAK1, JCAD, KALRN, KANK1, KANK2, KCMF1, KCNA2, KCNQ2, KHSRP, KIAA1217, KIF1A, KIF2A, KIF3A, KIF3B, KIF3C, KIF5A, KIF5B, KIF5C, KIFAP3, KIFBP, KLC1, KLC2, KLC4, KNDC1, KPNB1, KSR2, KTN1, KYAT3, L1CAM, LAMA1, LAMA2, LAMA4, LAMA5, LAMB1, LAMB2, LAMC1, LAMC3, LARP1, LARP6, LDHA, LDHB, LDHD, LEMD2, LGI3, LHPP, LIMK1, LIMK2, LIMS1, LIN7A, LIN7B, LIN7C, LMAN1, LMNA, LMNB1, LMNB2, LMO7, LMTK3, LPIN1, LPP, LPXN, LRP1, LRRC7, LSAMP, LTN1, LUC7L, LUM, LUZP1, LY6H, LYNX1, LZIC, LZTS1, LZTS2, LZTS3, MACF1, MADD, MAG, MAGI2, MAP1A, MAP1B, MAP1S, MAP4, MAP6, MAPK8IP3, MAPT, MARK1, MARK2, MARK3, MAST1, MAST3, MAT2B, MATR3, MBNL2, MBOAT7, MBP, MCCC1, MCCC2, MCF2L, MCTS1, MCU, MFF, MFN2, MGLL, MGMT, MGST1, MGST3, MICOS13, MIEN1, MIF, MIGA1, MINK1, MLC1, MLEC, MLF2, MLST8, MMAA, MMS19, MNDA, MOB3B, MOB4, MOCS3, MOG, MOGS, MON2, MPC2, MPDZ, MPI, MPP2, MPP7, MPRIP, MRI1, MROH1, MRS2, MRTFA, MRTFB, MSH2, MSRA, MT-CO1, MT-CO2, MT-CYB, MTAP, MTCH1, MTCH2, MTCL3, MTM1, MTMR1, MTMR2, MTMR6, MTMR7, MTMR9, MTOR, MTPN, MTURN, MTX1, MTX2, MTX3, MVP, MX1, MYADM, MYEF2, MYH10, MYH11, MYH14, MYH7, MYH9, MYL3, MYL6, MYL6B, MYL9, MYLK, MYO1B, MYO1C, MYO1D, MYO1E, MYO5A, MYO6, MYO9B, MYPN, NACAD, NAGK, NAMPT, NAV1, NBAS, NBEA, NCAM1, NCAM2, NCAN, NCDN, NCK2, NCKAP1, NCLN, NCOA7, NDE1, NDRG1, NDRG2, NDRG3, NDRG4, NEDD8, NEFH, NEFL, NEFM, NEGR1, NEK7, NF1, NFASC, NFKB2, NFS1, NGEF, NID1, NID2, NISCH, NIT1, NIT2, NLGN3, NMD3, NME1, NME2, NME7, NMRK1, NMT1, NONO, NOP56, NOP58, NOP9, NOVA1, NOVA2, NPHP1, NPLOC4, NPM1, NPTN, NRBP1, NRBP2, NRCAM, NRN1, NSF, NSUN2, NTM, NTMT1, NTPCR, NTRK2, NTRK3, NUAK1, NUBP2, NUBPL, NUDC, NUDT21, NUDT9, NUMA1, NUP93, OAT, OCRL, ODR4, OGA, OGDHL, OGFR, OGT, OLA1, OLFM1, OLFM2, OMG, OPA1, OPCML, OPHN1, OPLAH, OPTN, OSBP, OSCP1, OSTF1, OTUB1, OXR1, OXSR1, P4HB, PA2G4, PABPC1, PACS1, PACS2, PADI2, PAFAH1B1, PAK1, PAK5, PALD1, PALM, PALM2AKAP2, PALS1, PANK2, PANK4, PARK7, PARP1, PARVA, PBX1, PCBP1, PCBP2, PCCA, PCCB, PCLO, PCM1, PCNT, PDCD6, PDE1A, PDE1B, PDE1C, PDE2A, PDE4B, PDE4D, PDE8B, PDIA3, PDIA4, PDIA6, PDK2, PDK3, PDP1, PDPK1, PDS5B, PDXK, PEA15, PEBP1, PELO, PEX14, PEX19, PEX3, PEX5, PEX5L, PFDN4, PFDN5, PGAM1, PGAM5, PGBD5, PGK1, PGM1, PGS1, PHB1, PHB2, PHF24, PHF6, PHGDH, PHKG1, PHPT1, PI4KA, PICK1, PIN1, PKP2, PKP4, PLCB1, PLCD1, PLCD3, PLCD4, PLCG1, PLCL1, PLCL2, PLD2, PLEC, PLIN1, PLIN3, PLLP, PLPP3, PML, PMM1, PMVK, PNMA1, PNMA2, PNPT1, POLR2B, POLR2C, POLR2I, PON2, PPIA, PPIB, PPID, PPIF, PPIL1, PPIL3, PPIP5K1, PPM1E, PPM1F, PPME1, PPOX, PPP1CA, PPP1CB, PPP1R12A, PPP1R12B, PPP1R3A, PPP2R1A, PPP4R4, PPP6R2, PPP6R3, PPT1, PRDX1, PRDX2, PRDX3, PRDX4, PRDX5, PRDX6, PREB, PRELP, PREX1, PRG4, PRKAG2, PRKDC, PRKN, PRKRA, PRKX, PRPF19, PRPF31, PRPS1, PRRT2, PRRT3, PSD, PSD2, PSD3, PSMD1, PSMD2, PSMD3, PSMD4, PSMD5, PSMD6, PSMD7, PSMD8, PSME2, PSMF1, PSPC1, PTBP1, PTBP2, PTCD3, PTEN, PTGDS, PTGES2, PTGR1, PTGR2, PTGR3, PTH2, PTK2, PTK2B, PTPA, PTPRA, PTPRD, PTPRE, PTPRF, PTPRN, PTPRS, PUM1, PURA, PURB, PXK, PYCR2, PYGB, PYGM, QDPR, QKI, QTMAN, RAB10, RAB12, RAB13, RAB14, RAB18, RAB1A, RAB1B, RAB21, RAB23, RAB24, RAB28, RAB2A, RAB30, RAB31, RAB35, RAB3A, RAB3B, RAB3C, RAB4B, RAB5A, RAB5B, RAB5C, RAB6A, RAB6B, RAB7A, RAB9A, RAC1, RACK1, RAD50, RAI14, RALA, RALY, RAN, RAP1A, RAP1B, RAP1GDS1, RAP2A, RAP2B, RAP2C, RAPH1, RASA1, RASA2, RASA3, RASAL2, RBBP4, RBBP7, RBM14, RBM3, RBM39, RBM4, RBM8A, RBP2, RBX1, RCAN1, RCN1, RCN2, RDH10, RDH11, RDH13, RDH14, RELCH, RER1, RFK, RFTN1, RGL2, RGS11, RGS14, RGS20, RGS6, RGS7, RGS7BP, RHEB, RHOA, RHOB, RHOC, RHOG, RHOQ, RHOT1, RHOT2, RIC8A, RIDA, RIGI, RIMS1, RIMS3, RIN1, RIT1, RIT2, RLBP1, RMDN3, RNF31, RNF34, RO60, ROBO2, ROCK1, ROCK2, ROGDI, RPL14, RPN1, RPN2, RPTOR, RRAGA, RRAGC, RRAS, RRAS2, RSU1, RTCA, RTCB, RTKN, RTKN2, RTL8C, RTN1, RTN3, RTN4, RTRAF, RUFY1, RUFY3, RYR2, S100A6, S100B, SACM1L, SACS, SAE1, SAFB, SAMM50, SAR1A, SAR1B, SARAF, SARDH, SARM1, SART3, SASH1, SBF1, SCAI, SCFD1, SCFD2, SCN1A, SCN2A, SCN2B, SCN8A, SCO1, SCP2, SCRIB, SCRN1, SCYL1, SDF2, SDHA, SDHB, SDSL, SEC13, SELENOO, SENP8, SERPINA1, SERPINA3, SF3A3, SF3B3, SFPQ, SFXN1, SFXN3, SFXN5, SGIP1, SGK3, SGSM1, SGTA, SGTB, SH2D5, SHC3, SIK3, SIRPA, SKIC2, SKIC3, SKIC8, SKP1, SLC12A7, SLC14A1, SLC25A10, SLC25A6, SLC30A9, SLC44A1, SLIRP, SLK, SLMAP, SMAD2, SMAP1, SMAP2, SMC1A, SMC3, SMCR8, SMG1, SMYD3, SNAP91, SND1, SNF8, SNPH, SNRPD2, SNTA1, SNTB1, SNX1, SNX12, SNX17, SNX18, SNX27, SNX3, SNX30, SNX4, SNX5, SNX6, SNX8, SNX9, SOX10, SPAG1, SPART, SPECC1, SPECC1L, SPG7, SPHK2, SPTA1, SPTBN1, SRC, SRP68, SRP72, SRPRA, SRPRB, SRR, SRSF3, SSBP1, SSH3, STAT1, STAT3, STAT6, STIM1, STIP1, STK11, STK24, STK39, STMN1, STOM, STON2, STRAP, STRN, STRN3, STRN4, STUB1, STX12, STX16, STX17, STX1A, STX1B, STX4, STX5, STX7, SUGP2, SULT1A1, SULT4A1, SUMF2, SUN2, SUPT20H, SURF4, SUSD2, SV2A, SV2B, SVIP, SYAP1, SYBU, SYK, SYN1, SYN2, SYN3, SYNC, SYNE1, SYNJ1, SYNM, SYNPO, SYNPR, SYT1, SYT12, SYT2, SYT7, TAB1, TACO1, TAF15, TANC2, TAOK1, TBCB, TBCD, TBCE, TBCEL, TBK1, TBL2, TCF25, TDRKH, TECR, TENM4, TEX2, TF, TFAM, TFCP2, TGM2, THEM6, THY1, TIAM2, TIGAR, TIMM10, TIMM44, TIMM50, TIMM9, TIPRL, TJP2, TKFC, TKT, TLN1, TLN2, TMED8, TMOD1, TMOD2, TMX4, TNIK, TNPO1, TNPO2, TNPO3, TNS3, TNXB, TOM1, TOMM22, TOMM34, TOMM40, TPD52, TPD52L2, TPH2, TPM1, TPM3, TPM4, TPP1, TPPP, TPPP3, TPRG1L, TPT1, TRADD, TRAF2, TRAF3, TRAP1, TRAPPC14, TRIM2, TRIM28, TRIM3, TRIO, TRIP12, TRIP6, TRNT1, TSC1, TSC2, TSFM, TSN, TSNAX, TSR2, TTC7B, TTC9C, TUFM, TUSC2, TWF1, TWF2, TXNL1, TXNRD1, TXNRD2, TYRP1, UBA1, UBA5, UBA6, UBAP1, UBE2N, UBE2O, UBE3A, UBE3C, UBE4A, UBL4A, UBR1, UBR3, UBR4, UBXN1, UBXN6, UCHL1, UCHL3, UCHL5, UFC1, UFL1, UFSP2, UGT8, ULK3, UMPS, UNG, UPF1, UQCR10, UQCRB, UQCRC1, UQCRC2, UQCRH, UQCRQ, USE1, USO1, USP9X, UTP15, VAC14, VAMP1, VAMP2, VAPA, VAPB, VAT1, VAT1L, VCAN, VCL, VDAC1, VDAC2, VDAC3, VGF, VIPAS39, VPS11, VPS16, VPS18, VPS25, VPS28, VPS29, VPS35, VPS36, VPS39, VPS41, VPS45, VPS4A, VPS4B, VPS50, VPS51, VPS52, VPS53, VPS8, VSX2, VTA1, VWA1, VWA8, WASF1, WDFY3, WDR1, WDR11, WDR13, WDR17, WDR18, WDR26, WDR37, WDR41, WDR44, WDR45, WDR47, WDR54, WDR7, WDR81, WDR82, WFS1, WIPI2, WNK1, WNK2, WWOX, XPO1, XPO7, XPOT, XRCC5, XRCC6, YKT6, ZW10, ZYX, ZZEF1

Column: 40478_2025_2084_MOESM3_ESM.xlsx-SPC_insoluble-Gene_symbol; 40478_2025_2084_MOESM3_ESM.xlsx-CTX_insoluble-Gene_symbol; 40478_2025_2084_MOESM4_ESM.xlsx-SPC_insoluble-Gene_symbol; 40478_2025_2084_MOESM4_ESM.xlsx-CTX_insoluble-Gene_symbol
Genes (1314): AAK1, AARS1, AARS2, AARSD1, ABAT, ABCA2, ABCD3, ABCF1, ABHD11, ABLIM1, ABLIM2, ABLIM3, ABR, ACAA2, ACACA, ACADS, ACADVL, ACAT1, ACAT2, ACLY, ACO2, ACOT7, ACOT8, ACSF2, ACSF3, ACSL3, ACSL6, ACSS1, ACTB, ACTN1, ACTN2, ACTN4, ACTR1A, ACTR1B, ACTR2, ACTR3, ADAP1, ADAR, ADCY2, ADD1, ADD2, ADD3, ADH5, AGAP2, AGAP3, AGFG1, AGPS, AGRN, AHCYL1, AHNAK, AHNAK2, AHSA1, AIMP2, AIP, AJM1, AK1, AK4, AK5, AKAP10, AKAP12, AKR1A1, AKR1B1, AKR1C1, AKR7A2, AKT1, AKT3, ALDH18A1, ALDH1L1, ALDH2, ALDH4A1, ALDH5A1, ALDH6A1, ALDH7A1, ALDOA, ALDOC, ANK1, ANK2, ANK3, ANKFY1, ANKMY2, ANKS1B, ANLN, ANXA1, ANXA5, ANXA6, ANXA7, AP2A1, AP2A2, AP2B1, AP2M1, AP3B2, AP3D1, APBA2, APPL1, AQP1, AQP4, ARCN1, ARF1, ARF4, ARF6, ARFGAP1, ARFGAP2, ARFGEF2, ARFGEF3, ARHGAP1, ARHGAP26, ARHGAP35, ARHGAP39, ARHGAP44, ARHGDIA, ARHGEF2, ARHGEF6, ARHGEF7, ARL1, ARL2, ARL3, ARL8B, ARMC10, ARPC1A, ARPC2, ARPC3, ARPC4, ARPC5L, ASAH1, ASMTL, ASNS, ATAD1, ATAD3A, ATAT1, ATG2B, ATG3, ATIC, ATL1, ATP1A1, ATP1A2, ATP1A3, ATP1B1, ATP1B2, ATP2A2, ATP2B1, ATP2B2, ATP2B4, ATP5F1A, ATP5F1B, ATP5F1C, ATP5F1D, ATP5MF, ATP5MG, ATP5MK, ATP5PB, ATP5PD, ATP5PO, ATP6V0A1, ATP6V0C, ATP6V0D1, ATP6V1A, ATP6V1B2, ATP6V1C1, ATP6V1E1, ATP6V1G2, ATP6V1H, ATPAF1, BAG6, BAIAP2, BCAN, BCAS3, BCR, BGN, BIN1, BLVRB, BRAF, BROX, BRSK1, BRSK2, BSN, BTN3A3, C2CD2, C2CD4C, C3, C4B, CA2, CACNA2D1, CACYBP, CADM3, CADPS, CALM3, CALR, CAMK1D, CAMK2A, CAMK2B, CAMK2D, CAMK2G, CAMK4, CAMKK1, CAMKK2, CAND1, CAND2, CANX, CAP1, CAP2, CAPN1, CAPRIN1, CAPS, CAPZA1, CAPZA2, CAPZB, CARNS1, CASKIN1, CAV1, CAVIN1, CAVIN2, CBR1, CCAR2, CCT2, CCT3, CCT4, CCT5, CCT6A, CCT7, CCT8, CD59, CD81, CD9, CDC42, CDC42BPB, CDH2, CDK18, CDK5, CELF2, CEP170, CEP170B, CFL1, CFL2, CHCHD3, CHDH, CISD1, CIT, CKAP5, CKB, CKMT1A, CLASP2, CLDN11, CLIC4, CLTC, CLU, CLVS2, CMPK1, CNDP2, CNKSR2, CNP, CNRIP1, CNTN1, CNTNAP1, COASY, COL12A1, COL18A1, COL1A1, COL1A2, COL4A1, COL4A2, COL6A1, COL6A2, COL6A3, COMT, COPA, COPB1, COPB2, COPE, COPG1, COPS2, COPS4, COPS7A, COQ8A, COQ9, CORO1A, CORO2B, CORO7, COX4I1, COX5A, COX5B, COX6A1, COX6B1, COX6C, COX7A2, COX7A2L, COXFA4, CPNE1, CPNE6, CRAT, CRIP2, CRMP1, CRYAB, CRYM, CS, CSDE1, CSE1L, CSK, CSNK2A1, CSRP1, CST3, CSTB, CTNNA2, CTNNB1, CTNND1, CTNND2, CTPS1, CTSB, CTSD, CTTN, CYB5R3, CYC1, CYFIP2, CYRIA, DAAM2, DARS1, DBN1, DBNL, DBT, DCLK1, DCLK2, DCN, DCTN1, DCTN2, DCTN4, DDAH1, DDB1, DDX1, DDX17, DDX19A, DDX39B, DDX3X, DDX5, DGKB, DGKQ, DGLUCY, DHX9, DIRAS2, DLAT, DLD, DLG2, DLG4, DLGAP1, DLST, DMD, DMWD, DMXL2, DNAJA1, DNAJA2, DNAJA3, DNAJB1, DNAJB2, DNAJB4, DNAJC6, DNM1, DNM1L, DNM2, DNM3, DOCK3, DOCK4, DPYSL2, DPYSL3, DPYSL4, DPYSL5, DRG2, DST, DSTN, DUSP3, DYNC1H1, DYNC1I1, DYNC1I2, DYNC1LI1, DYNC1LI2, DYNLL1, DYNLL2, DYNLRB1, DYNLT3, ECHS1, EDC4, EEF1A1, EEF1A2, EEF1D, EEF1G, EEF2, EFHD2, EHD1, EHD3, EIF2AK2, EIF2B2, EIF4A1, EIF4A2, EIF4G2, EIF4H, EIF5, EIF5A, EIPR1, ELAVL4, ELMO1, ELMO2, ELOC, EMD, ENDOD1, ENO1, ENO2, ENOPH1, ENPP6, EPB41L1, EPB41L2, EPB41L3, EPHB6, EPM2A, EPM2AIP1, EPRS1, EPS15L1, ERLIN2, ERMN, ESD, ESYT1, EXOC4, EXOC7, EZR, FAF2, FAHD2A, FAM171A1, FARP1, FARSA, FARSB, FASN, FBL, FBN1, FBXO2, FBXO41, FGA, FGB, FGG, FH, FHL1, FIS1, FKBP4, FKBP8, FLII, FLNA, FLNC, FLOT1, FLOT2, FMNL2, FN1, FN3K, FSCN1, FSD1, FSD1L, FTH1, FTL, FUBP3, FXR1, FYN, G3BP2, G6PD, GABRA1, GABRB2, GAD2, GAK, GALK1, GANAB, GAPDH, GAPVD1, GARS1, GART, GATD1, GATD3, GBE1, GCDH, GCLM, GDAP1, GDI1, GDI2, GET3, GFAP, GIGYF2, GIT1, GJA1, GLIPR2, GLS, GLTP, GLUD1, GLUL, GNA11, GNA13, GNAI1, GNAI2, GNAO1, GNAQ, GNAS, GNAZ, GNB1, GNB2, GNB5, GNG7, GNL1, GOT1, GOT2, GPD1, GPI, GPSM1, GRHPR, GRIA2, GRIA3, GRIPAP1, GRSF1, GSK3B, GSN, GSTK1, GSTM2, GSTM3, GSTP1, GUCY1B1, GUF1, GUK1, GYG1, GYS1, H1-4, H2AC14, H2BC13, H4C1, HACD3, HADHA, HADHB, HAPLN1, HAPLN2, HBA1, HBB, HBD, HBS1L, HDHD5, HDLBP, HEBP1, HEPACAM, HGS, HINT1, HIP1R, HK1, HMOX2, HNRNPA0, HNRNPA1, HNRNPA2B1, HNRNPA3, HNRNPC, HNRNPD, HNRNPDL, HNRNPF, HNRNPH1, HNRNPH2, HNRNPH3, HNRNPK, HNRNPLL, HNRNPM, HNRNPR, HNRNPU, HNRNPUL1, HNRNPUL2, HOMER1, HP1BP3, HSD17B10, HSD17B4, HSDL2, HSP90AA1, HSP90AB1, HSP90B1, HSPA12A, HSPA12B, HSPA1B, HSPA2, HSPA4, HSPA4L, HSPA5, HSPA8, HSPA9, HSPB1, HSPD1, HSPE1, HSPG2, HSPH1, HTT, HUWE1, HYOU1, IARS1, IARS2, IDH2, IDH3A, IDH3B, IDH3G, IFIT5, IGSF8, IGSF9B, ILK, IMMT, IMPDH2, INA, INF2, INPP1, IPO5, IPO9, IQSEC1, IQSEC2, ITCH, ITPKA, ITPR2, ITSN1, IVD, KARS1, KBTBD11, KIAA0513, KIAA1217, KIF1A, KIF21A, KIF2A, KIF3A, KIF3B, KIF5A, KIF5B, KIF5C, KIFBP, KLC1, KPNA6, KPNB1, KYAT1, LAMA2, LAMA5, LAMB1, LAMB2, LAMC1, LANCL1, LAP3, LARP1, LARS1, LARS2, LDHA, LDHB, LGALS1, LGALS3BP, LGI3, LIMCH1, LIMK1, LIN7A, LIPE, LLGL1, LMNA, LMNB2, LOC102724594, LONP1, LRPPRC, LRRC40, LRRC47, LRSAM1, LSAMP, LUC7L2, LYPLAL1, MACF1, MACROD1, MADD, MAG, MAOB, MAP1A, MAP1B, MAP2, MAP2K1, MAP2K2, MAP2K4, MAP6, MAPK1, MAPK10, MAPK3, MAPK8IP3, MAPRE2, MAPRE3, MAPT, MARK2, MARS1, MAST3, MAT2A, MATR3, MBP, MCCC1, MCCC2, MDH1, MDH2, MFF, MFN2, MGST3, MIF, MINK1, MLC1, MLF2, MLST8, MMS19, MMUT, MOG, MPI, MPP1, MPP2, MROH1, MSN, MT-CO2, MTCH1, MTCH2, MTHFD1, MTMR10, MTMR2, MTMR6, MTX2, MVP, MYADM, MYEF2, MYH10, MYH11, MYH14, MYH9, MYL12A, MYL6, MYO18A, MYO1C, MYO1D, MYO1E, MYO5A, MYO6, NAGK, NAMPT, NANS, NAP1L1, NAPA, NAPB, NAPG, NBAS, NBEA, NCAM1, NCAN, NCDN, NCKIPSD, NDRG1, NDRG2, NDUFA10, NDUFA11, NDUFA12, NDUFA13, NDUFA5, NDUFA8, NDUFA9, NDUFB10, NDUFB4, NDUFB8, NDUFB9, NDUFS1, NDUFS2, NDUFS3, NDUFS4, NDUFS5, NDUFS6, NDUFS7, NDUFS8, NDUFV1, NDUFV2, NEDD4L, NEDD8, NEFH, NEFL, NEFM, NEGR1, NEK7, NF1, NFASC, NFS1, NGEF, NID1, NID2, NIPSNAP1, NIPSNAP2, NIT2, NME1, NMRAL1, NNT, NONO, NOVA2, NPEPPS, NPLOC4, NPM1, NPTN, NRBP1, NRBP2, NSF, NSFL1C, NTM, NTRK2, NUBPL, NUCLEOLIN, NUDCD3, NUMA1, OAT, OGDH, OGDHL, OGT, OLA1, OMG, OPA1, OPCML, OPTN, OSBPL1A, OSBPL8, OSTF1, OTUB1, OXCT1, OXR1, OXSR1, PA2G4, PABPC1, PABPC1L2A, PACS1, PACSIN1, PADI2, PAFAH1B1, PAFAH1B2, PAFAH1B3, PALM, PANK4, PARK7, PARP1, PC, PCBP1, PCBP2, PCK2, PCLO, PCMT1, PCYT2, PDCD6IP, PDE1B, PDE2A, PDHA1, PDHB, PDHX, PDIA3, PDK2, PDK3, PDPK1, PDXK, PEBP1, PEX5L, PFKL, PFKM, PFKP, PFN1, PFN2, PGAM1, PGK1, PHACTR1, PHAF1, PHB1, PHB2, PHF24, PHGDH, PHPT1, PHYHIP, PHYHIPL, PI4KA, PICALM, PIK3R1, PIN1, PIP4K2A, PIP4K2B, PIP4K2C, PIP5K1C, PKM, PLA2G6, PLAA, PLAAT3, PLCD1, PLCD3, PLEC, PLEKHA1, PLEKHA2, PLEKHA5, PLEKHB1, PLP1, PLPBP, PMP2, PMVK, PNPT1, POLDIP2, POR, PPFIA2, PPFIA3, PPIA, PPIL1, PPM1E, PPME1, PPOX, PPP1CB, PPP1CC, PPP1R9A, PPP1R9B, PPP2R1A, PPP2R2A, PPP2R5D, PPP3CA, PPP6C, PPT1, PRDX1, PRDX2, PRDX3, PRDX5, PRDX6, PRELP, PREP, PREX1, PRKAA1, PRKAB2, PRKACB, PRKAG1, PRKAR1A, PRKAR2B, PRKCA, PRKCB, PRKCE, PRKCG, PRKDC, PRKRA, PRNP, PRPS1, PRUNE1, PSAP, PSAT1, PSD3, PSMA5, PSMA7, PSMB5, PSMC1, PSMC3, PSMC4, PSMC5, PSMC6, PSMD1, PSMD11, PSMD12, PSMD2, PSMD3, PSMD4, PSMD6, PSMF1, PTBP1, PTGDS, PTGES3, PTGR3, PTK2B, PTPA, PTPN23, PTPRS, PTPRZ1, PTRHD1, PURA, PYGB, PYGM, QDPR, RAB10, RAB11B, RAB11FIP5, RAB14, RAB18, RAB1A, RAB1B, RAB23, RAB2A, RAB31, RAB39B, RAB3A, RAB3B, RAB3C, RAB3GAP1, RAB3GAP2, RAB5A, RAB5B, RAB5C, RAB6B, RAB7A, RAB8B, RABGAP1, RAC1, RACK1, RALA, RALY, RAN, RANBP1, RAP1A, RAP1GAP, RAP1GDS1, RAP2A, RAPGEF2, RAPGEF4, RARS1, RASAL2, RBFOX1, RBM14, RBM39, RBM4, RBP1, RDH11, RELCH, RGS7, RHEB, RHOB, RHOG, RHOT1, RIC8A, RIMS3, RNH1, RPA3, RPH3A, RPL12, RPL13, RPL13A, RPL15, RPL18, RPL18A, RPL19, RPL21, RPL23, RPL27A, RPL28, RPL3, RPL32, RPL4, RPL6, RPL7, RPL7A, RPL8, RPLP0, RPLP2, RPS10, RPS11, RPS15A, RPS16, RPS2, RPS24, RPS27A, RPS3, RPS6, RPS6KA2, RPS6KA5, RPS7, RPS8, RPS9, RPTOR, RRAGA, RRAS, RTCA, RTCB, RTN3, RTN4, RTRAF, RUFY3, S100B, SACM1L, SACS, SAMHD1, SAMM50, SAR1A, SARDH, SARS2, SBF1, SBSPON, SCFD1, SCN2A, SCP2, SCRN1, SDCBP, SDHA, SDR39U1, SEC13, SEC14L2, SEC22B, SEC23A, SEC24B, SEC24C, SEC31A, SEPTIN11, SEPTIN2, SEPTIN3, SEPTIN4, SEPTIN5, SEPTIN7, SEPTIN8, SEPTIN9, SESTD1, SFPQ, SFXN1, SFXN3, SH3BGRL2, SH3GL2, SH3GLB2, SHANK3, SHMT2, SHTN1, SIK3, SIRT2, SIRT5, SKIC2, SKIC3, SKIC8, SLC12A2, SLC12A5, SLC1A2, SLC1A3, SLC25A11, SLC25A12, SLC25A13, SLC25A22, SLC25A3, SLC25A4, SLC25A5, SLC25A6, SLC3A2, SLC44A1, SLC4A1, SLC4A10, SLC4A4, SLC8A2, SMAP1, SNAP25, SNAP91, SNCA, SND1, SNPH, SNRPD3, SNRPE, SNRPN, SNTA1, SNX1, SNX17, SNX27, SNX3, SNX30, SNX4, SNX6, SNX9, SOD1, SOD2, SORBS1, SPART, SPHK2, SPTAN1, SPTBN1, SPTBN2, SPTBN4, SRC, SRCIN1, SRPRB, SRR, SSBP1, STAT1, STAT3, STAT5B, STK32C, STK38L, STK39, STOM, STOML2, STRAP, STX12, STX1A, STX1B, STXBP1, STXBP3, STXBP6, SUCLA2, SUCLG1, SUCLG2, SUGT1, SYN1, SYN2, SYN3, SYNCRIP, SYNE1, SYNGAP1, SYNJ1, SYNPO, SYT1, TAB1, TACO1, TAF15, TANC2, TARDBP, TAX1BP3, TBC1D15, TBC1D17, TBC1D4, TBC1D9B, TBCB, TBCD, TBK1, TCP1, TECR, TF, TFCP2, TGM2, THNSL1, THY1, TIMM44, TINAGL1, TJP1, TKT, TLN1, TLN2, TMOD2, TMT1A, TNR, TNS1, TOLLIP, TOMM70, TP53BP1, TPD52, TPI1, TPM3, TPP1, TPPP, TPPP3, TRAF3, TRAP1, TRAPPC10, TRIM2, TRIM25, TRIM28, TRIM3, TRIM36, TRIO, TSFM, TSLIG3A, TTLL12, TUBA4A, TUBA8, TUBB, TUBB2A, TUBB2B, TUBB3, TUBB4A, TUBB4B, TUBB6, TUBB8, TUFM, TWF2, TXNL1, TXNRD2, UBA1, UBA5, UBA6, UBAP2L, UBE2N, UBE4A, UBR4, UBXN6, UCHL1, UCHL5, UFL1, ULK3, UNC13A, UPF1, UQCRB, UQCRC1, UQCRC2, UQCRFS1, UQCRQ, USO1, USP14, USP5, USP9X, VAMP2, VARS1, VAT1, VCAN, VCL, VCP, VCPIP1, VDAC1, VDAC2, VDAC3, VIM, VPS11, VPS16, VPS18, VPS29, VPS33A, VPS33B, VPS35, VPS4A, VPS4B, VPS51, VPS52, VSNL1, VTA1, VWA1, VWA8, WARS2, WDR1, WDR37, WDR47, WDR7, WIPI2, XPO1, XRCC5, XRCC6, YARS1, YARS2, YWHAB, YWHAE, YWHAG, YWHAH, YWHAQ, YWHAZ, ZW10
